Paper: PMC4179539
Gene lists read by software from the paper's tables and supplementary files (Rummagene). Names were converted to human gene symbols, whatever the organism studied; row order is not kept.

Column: fnagi-06-00267.nxml--Gene_locus
Genes (7): TTN DMPK MYOT GAA VCP TIA1 DNAJB6
